Paper: PMC6096977
Source: Rummagene, which extracts columns of genes from supplementary tables. Genes are given as human symbols even where the study used another organism, and not in the table's order.

Column: cln-73-450s.nxml--N
Caption: implicated in HR repair and the frequencies of germline mutations reported in different studies. **Table 3**  Frequency of somatic gene changes (mutation, deletion or amplification) in ovarian carcinomaBRCA1BRCA2EMSYPTENRAD51CRAD51DRAD50ATM/ATRFANCBARD1BRIP1CHEK1CHEK2FAM175ANBNPALB2MRE11AMMRTP53
Genes (17): NBN BARD1 ABRAXAS1 TP53 RAD51D PTEN EMSY BRIP1 CHEK2 BRCA2 MRC1 CHEK1 MRE11 PALB2 RAD50 RAD51C BRCA1
